Paper: PMC12508623
Gene lists read by software from the paper's tables and supplementary files (Rummagene). Names were converted to human gene symbols, whatever the organism studied; row order is not kept.

Column: FSN3-13-e71037-s003.xlsx-Supplementary_A_1-Unnamed_1
Genes (139): ABCD2, ACACA, ACHE, ACP3, ADRB2, AHR, AHSA1, AKR1B1, AKT1, ALOX5, AR, BAX, BCL2, BCL2L1, BIRC5, CASP3, CASP8, CASP9, CAV1, CCL2, CCNB1, CCND1, CD40LG, CDKN1A, CDKN2A, CHEK2, CHUK, CLDN4, COL3A1, CRP, CTSD, CXCL10, CXCL11, CXCL2, CXCL8, CYP1A1, CYP1B1, CYP3A4, DCAF5, DIO1, DPP4, DUOX2, E2F1, E2F2, EGFR, EIF6, ELK1, ERBB2, ERBB3, F10, F2, F3, F7, FOS, GABRA1, GJA1, GSTM1, GSTM2, HAS2, HERC5, HIF1A, HK2, HMOX1, HSF1, HSP90AB1, HSPA5, HSPB1, ICAM1, IFNG, IGF2, IGFBP3, IL10, IL1A, IL1B, IL2, IL6, INSR, IRF1, KCNC2, MAOB, MAPK1, MGAM, MMP1, MMP2, MMP3, MMP9, MPO, MYC, NCF1, NCOA2, NFE2L2, NFKBIA, NKX3-1, NPEPPS, NQO1, NR1I2, NR1I3, ODC1, PARP1, PCOLCE, PIK3CG, PLAT, PLAU, PON1, PPARA, PPARD, PPARG, PRKACA, PRKCA, PRKCB, PRSS1, PSMD3, PTEN, PTGER3, PTGS1, PTGS2, RAF1, RASA1, RASSF1, RB1, RELA, RUNX1T1, RUNX2, RXRA, SCN5A, SELE, SERPINE1, SLC2A4, SOD1, SPP1, STAT1, TGFB1, THBD, TNF, TOP1, TOP2A, TP53, VCAM1, XDH

Column: FSN3-13-e71037-s002.xlsx-Sheet1-Symbol; FSN3-13-e71037-s002.xlsx-Sheet2-Unnamed_7
Genes (80): ADAMTS14, ADGRE3, ADGRG3, ANXA3, BTNL8, C2orf66, CASS4, CD177, CD79A, CDA, CDHR1, CETP, CHRFAM7A, CHRNA7, CNTN3, CSF3R, CXorf65, DIRAS3, EDN2, FABP3, FBLN5, FCRL1, FDPS, FGF18, FLNC, GABRB1, GLT1D1, JCHAIN, KCNJ15, KLHDC8A, KRT23, LEF1, LOC112268317, MALL, MCEMP1, MGAM, MLXIPL, MMP25, MMRN1, MS4A1, MVD, NDP, NPTX2, NRG1, OR2F1, PADI4, PCDH19, PCSK9, PNPLA1, PNPLA3, POU2AF1, PTPRT, PXT1, REP15, RGS4, RYR2, S100A12, S100B, SCN3A, SELL, SERPINA5, SERPINB2, SLC12A1, SLC16A10, SLC26A8, SNAI1, SPMIP5, STEAP4, TBC1D30, TMC5, TMEM71, TNC, TREML2, TRPM3, TRPM6, TSPAN2, ULBP1, VNN2, VSTM2L, ZNF423
